Paper: PMC10184403
Gene lists read by software from the paper's tables and supplementary files (Rummagene). Names were converted to human gene symbols, whatever the organism studied; row order is not kept.

Column: 12920_2023_1536_MOESM2_ESM.xls-Sheet1-Unnamed_1
Caption: Then, we identified 1**2**  Additional file 2. Table S2: 31 pairs lncRNA-mRNAs
Genes (31): PAM, GALNT7, ARPP19, ZBTB35, HMGA2, WEE1, HNRNPA2B1, PMP2, MYB, ENPP5, FHL1, MARK2, SCAF1, HOXA10, MYOZ2, RAPGEF2, ARL2, QKI, SEL1L, SCML1, PI4K2B, PEX12, BTG1, LIMK2, IRAK1, PEG3, WDSUB1, GLUL, FOXN3, ATP6V0A1, GLCCI1
